Paper: PMC4496047
Source: Rummagene, which extracts columns of genes from supplementary tables. Genes are given as human symbols even where the study used another organism, and not in the table's order.

Column: pone.0131522.s003.xlsx-D-Unnamed_9
Caption: CNV size of 28.9 Mb and 19.8 Mb, respectively (Tables A and B in **S3 File**)  Supporting tables.Table A, CNVRs found in Chinese domestic pigs. Table B, CNVRs found in Western domestic pigs. Table C, Comparison of identified CNVRs between Chinese and Western domestic pigs. Table D, CNVRs and associated genes unique to Chinese domestic pigs. Table E, CNVRs and associated genes unique to Western domestic pigs. Table F, Gene ontology analysis of CNV-associated genes in Chinese and Western breeds, respectively.(XLSX)  Click here for additional data file
Genes (23): NFATC1, SLC22A15, SAFB, IMPA2, KBTBD3, AKAP8L, POPDC2, GNAT3, SNAP47, PSMD14, INPP4A, SUFU, ADCY2, NECTIN3, COL11A1, TFB1M, CNDP1, EPHA3, VCPIP1, HTR3C, PARD6G, RPL32, OGA

Column: pone.0131522.s002.xlsx-A-Unnamed_1
Caption: on a standard curve of DNA over 5 logs of concentration (Table A in **S2 File**)  Supporting tables.Table A, Information of the primers used in qPCR analysis of the 28 CNVRs chosen to for validation. Table B, Exons and introns of genes affected by the identified CNVRs. Table C, Gene Ontology analysis of genes in identified CNVRs. Table D, CNV associated genes involved Olfactory. Table E, CNV associated genes involved Immune.(XLSX)  Click here for additional data file
Genes (20): NEXN, INPP5A, FUBP1, ATL2, DPYD, MROH1, DNAJC1, KIAA0825, SRBD1, ZNF207, CUL7, GLI2, BTRC, DYNLT2, GPR22, RBM39, GCG, NFAT5, TRHDE, LUC7L3

Column: pone.0131522.s002.xlsx-B-Unnamed_7
Genes (640): GTF2A1, PCGF3, BRIP1, TES, NDUFA10, RNF121, TTLL5, EFCAB6, GPI, GLS, CFAP77, EBF4, ADGRG6, MSI1, CLIP4, GAB2, LIPC, RAB3D, TECRL, SPATC1L, FOXP1, ADCY3, ZXDC, CELSR3, DENND1A, NPEPPS, SPATS2, ADORA1, USP4, CNOT1, NPHP4, IGF2R, PODNL1, PHF14, NAP1L4, WDR7, EPHB3, CHCHD3, SNX9, CFAP100, EXT2, SLC22A15, UMPS, GARIN4, ZNF215, AFTPH, NUBPL, CDC42BPB, MED27, DPP6, CDKN2C, TMEM131, SLX9, BLTP3B, LRRC27, USP18, LRP4, ZNF366, FGF1, SLC38A10, EIF2B3, FANCA, PPP4R3A, LAMB3, ZC3H12C, ALG14, TG, MUC4, SPAG6, AFDN, TNKS, PTPMT1, MDFIC, FOXO3, DLK1, OPRK1, CEP70, PTPRK, FAM193B, LRRC7, CORO2B, DENND2B, ZNF212, BTBD19, PCLO, LIN28B, ZBTB24, PPP6R2, MAP2K7, OSBPL10, SIAH2, GALNT10, TNS1, PLXNB1, CCNYL1, CCR3, SUFU, PKP3, SLC4A10, SLC22A4, MED1, RBM39, PIGU, PIANP, LUC7L3, PEPD, IL1R1, ADD3, SRSF11, VCPIP1, KBTBD3, ZIC1, SHTN1, LHX8, ADAMTSL5, NLRP5, ABCA4, FOXK1, NOP14, ARHGAP32, ZNF202, NECTIN1, SNED1, CAPSL, CDH19, BTBD3, EMC1, AHDC1, PHF20L1, KIF1A, OMG, PLPP2, DDC, B4GALT6, DIAPH1, RACGAP1, GPR22, ABCA13, BRAF, INPP5D, TULP2, MLLT1, DRD4, GGT5, PPP1R15A, XRCC1, ARID3A, ZBTB10, ASB18, ITPKB, BCAS3, MMP14, PRKG1, NLRP11, MACROD1, GMDS, RELA, PAPPA, ANKRD13D, COL28A1, NECTIN3, CHST13, SCAP, ARID3B, ELP4, PSD, GCN1, SACK1B, SLC19A1, VPS13A, SRBD1, PPP2R2C, HEPACAM2, GNAT3, IFT122, TNRC18, GRIK4, UQCC2, ADGRL2, SPSB3, MMEL1, UNKL, NR3C2, TCF7, LNX1, SLCO2A1, WDR19, RBP5, COLQ, ZCCHC3, GUF1, KLF13, NID2, ENOX1, LRRC74B, UBASH3A, RGS12, ZNF618, PALM2AKAP2, CHST11, CCKBR, SEMA5B, NKTR, CSGALNACT2, ABHD16A, RBM33, KANSL1, QSER1, NPLOC4, NSD2, PRR5L, CLEC16A, ACACA, POLR2H, PATZ1, CACNA1E, NCALD, B3GLCT, SLC24A4, GALNT9, CALB1, ADRA2C, PSMD14, PTGFRN, GALNT18, NDUFAB1, ERMARD, MTF2, MAML3, IL13, LHX2, ETV1, UXS1, KIAA0513, PSD2, OTUD7A, ZNF804B, SFI1, TTC12, EPHA3, ZNF251, NRCAM, REXO4, MICU2, SRSF7, FOXN3, PPIP5K2, EPHA7, NCAM1, DAB2IP, CCSER2, PPP2R1A, OSBP2, SRRD, TEAD4, ANKFN1, TMTC4, CLIP2, BTRC, GPHN, DPYD, EIF4E2, TFB1M, SEC31A, ARL5B, BRD10, CTNNA1, MRPL1, SLC25A25, RC3H1, DENND2D, CD2BP2, RASA1, ANKMY1, RNPEPL1, MAPK4, ATF6B, TOGARAM2, SRPRA, NLRX1, KCNT1, MFN2, DBNDD1, CABLES1, RLF, BAIAP2, RAP1GDS1, DVL3, GFRA3, ARID2, SPIRE2, PRMT7, GTF2IRD1, SETDB1, PLAC9, CELF2, LRRN3, ZNRF2, IRF1, GLUL, NIPBL, LDLRAD3, SEMA5A, SLC24A1, NRXN2, DSCAM, NLGN2, RASSF5, CCDC167, SYT9, ZNF75A, RAI14, ERCC3, CCNT2, POPDC2, BAHCC1, TRPM4, ZFYVE9, NT5M, SYNCRIP, TACC1, TNRC6B, NAAA, RBBP6, BCL10, RGL1, SDK1, MBNL1, ACTL6B, CD83, EPS15, ALS2CL, TEX15, TANK, CXCL12, FAM20B, PPP2R2B, GRTP1, POU2F1, BID, FYN, CSNK1G3, ASTL, ATP10D, LPCAT1, NEDD4L, SBNO1, RABL6, ADARB2, ABR, NOVA1, ZNF687, PDX1, ARL4C, SNAP47, FAF1, PODXL2, BRF2, ZBP1, ASTN2, SYNDIG1L, TNPO1, HDAC4, ANTXRL, PRDM16, BCAR3, MYZAP, SLA, SGO2, CHAT, CLTB, MYO5B, GLI2, PHLPP1, PHKG2, SORL1, COLGALT2, GALNT2, PER1, TMEM163, PRR14L, LRATD1, CNOT6, COL11A2, MINDY4, INPP4A, PDE1C, PCDH15, APAF1, UVRAG, ZNF511, TMEM218, IRX4, EPYC, HTR3C, TGFBR3, EGR1, TBC1D7, UBXN2A, WASF3, PTPN13, ATG10, CENPB, CDC45, AP1G1, VWDE, GRIK2, LRRTM3, RGS5, CAPN9, CPSF6, RDH16, NAPB, FADS1, PTPN18, KALRN, CHD5, PRDM8, SOX5, COL19A1, PARP16, KCNN3, NEGR1, CC2D2A, PRRC2A, ERO1A, TM9SF3, KIF5C, NFAT5, CYTH1, PMEPA1, SCN5A, ST8SIA4, FBXW2, UFD1, TECTA, REEP3, SYNRG, RAB31, KIAA0825, AQP6, DYSF, PARD6G, MBD3, CCDC69, IL9R, BMPR1B, RASGRP1, MYSM1, SLC17A4, ZNF207, OPALIN, NGEF, KRT75, PDGFRB, NOVA2, RNF213, LCOR, FYCO1, METRNL, APBA2, DGKB, LRCH4, PPP2R5C, RNF32, TBC1D9B, PAFAH1B1, PLXNA1, SFXN3, GSE1, GNAZ, RASAL2, COL4A2, FGF9, SPOCK3, C2orf76, ZNF804A, ADCY2, JAKMIP1, XKR6, ACVR2A, TENM4, CUL7, GRB14, FOXI1, PPP1R14D, ANGPT1, MGMT, ZC3H3, AHNAK, SCAF11, COL3A1, SLK, PCDH17, RSBN1, TOR3A, TIMM50, PAPOLA, RAB28, ATL2, ZNF34, SYCP2, TENM2, TRIM8, CYP19A1, PDZD2, SAFB, IFT43, VWC2L, RPL32, ZFPM2, AGPAT4, PARVG, SMG6, COL11A1, DNAI1, TTYH3, PPARD, MRPS6, ARMH3, ATRAID, PPM1A, CTDSPL, U2SURP, TAF4B, AKAP8L, TBC1D1, OLA1, LGR4, PLCE1, RPS6KA2, CNTN1, RNF144A, LTA4H, DNHD1, PLEKHA7, TRHDE, PFKL, PITRM1, MAP4K1, RBM25, CNTLN, CNTNAP5, KRT84, FKBP6, TNXB, CFAP46, SNX31, SLITRK3, PPP1R3A, OGA, LRRTM4, TCERG1L, CDK8, NSFL1C, PPP6R3, SOCS5, HHAT, CNNM3, GRM8, FASN, CEP68, SLC29A4, ST7, ANKRD12, MDGA2, PINX1, TTC28, PRR19, JAKMIP3, TSC22D2, RAB11FIP2, GALNT15, DNAH11, PEF1, NOL3, IMPA2, MICAL3, ITGA11, HEPACAM, PRR36, SLC12A1, TTLL8, CRAMP1, MROH1, TNIP2, NFE2L1, RASA3, TRAPPC9, SCGB1A1, SCN10A, CHN2, BIRC6, NR5A2, TMEM198, HGF, KIF21B, SMOC2, COL26A1, SLC10A6, FERMT3, NFATC1, ELL2, TRAPPC12, POC1A, ZNF516, MYH9, PSMB11, TWIST2, GABRD, RYR2, BATF3, CACNA2D1, VWF, NPM2, EMB, NAALADL2, C19orf44, RFX2, SKIL, PRKCZ, MRO, ENAH, SMAD2, FSCN1, DYNC1I2, WNT9A, XPC, ABLIM3, CCDC180, CLCN2, PRKACG, FHIP2A, RASGEF1A, ADPGK, LRFN5, CNDP1, MEF2C, FAM3D, RELL1

Column: pone.0131522.s002.xlsx-D-Unnamed_4
Genes (59): BNIP3, SYNGAP1, TSPEAR, CHAT, PHF1, COL4A2, DAB2IP, GNAT3, XRCC2, SLC24A1, AXIN1, NIPBL, POU2F1, CALB1, PRKCG, OTOG, MACROD1, PALM, COL11A2, ZIC1, ABCA4, DNMT1, GLS, GNB1L, GRIK2, MEF2C, IRF1, HCRT, XPC, SCN9A, PCDH15, EIF2B3, PDE1C, MED1, NEGR1, RPS6KA2, NLGN2, LHX2, SYNDIG1L, COL3A1, OGDH, FYN, PER1, MGMT, LHX8, PAFAH1B1, ETV1, SLC12A1, HGF, LAMB2, COL11A1, REEP2, RAB31, NPC1, NF1, CACNA1E, VPS13A, DRD4, GNG13

Column: pone.0131522.s002.xlsx-E-Unnamed_4
Genes (183): NPHP4, SYNGAP1, PPARD, RC3H1, LAMB3, MFN2, HCRT, UBASH3A, ZBP1, P2RX6, COL3A1, SIAH2, PTPRK, EGFLAM, MEF2C, BAIAP2L1, MDFIC, NRCAM, PRDM16, SNX31, TAPBPL, FGF9, TCF7, ADORA1, PODXL2, RYR2, UBXN2A, MYH9, PLCE1, DVL3, FAF1, SNED1, INPP5D, STK11, ARHGAP32, KLF13, PLEKHG5, TIMM50, SCN10A, WNT9A, RASGRP1, CFAP100, MYSM1, DRD4, SMG6, ENAH, FGR, PAFAH1B1, CUL7, TNIP2, NLRX1, HDAC4, NLGN2, CD151, NF1, CDH19, GRIK4, AGPAT2, MAPKAPK3, SMAD2, PPM1A, GPHN, CYTH1, HOXA5, LUC7L3, CELSR3, RASSF5, PRR5L, TBC1D7, AXIN1, MAP4K1, EGFL7, CXCL12, SUFU, TNS1, HEPACAM, UFD1, TMEM198, MUC4, IL1R1, CD83, OPRK1, OTUD7A, NEGR1, IL13, GRIK2, MAP3K13, TRPM4, PATZ1, BAIAP2, TGFBR3, TECTA, EIF4E2, CDH4, GAB2, BIRC6, ADRA2C, CTNNA1, EPHA3, SKIL, PLEKHA7, VWF, USP4, PCDH17, PRKCZ, SLC67A1, TNKS, KIRREL2, RBBP6, DOCK2, NIPBL, JAG2, MED1, IL9R, EGR1, CHAT, PF4, SNX9, DAB2IP, SYNCRIP, ATF6B, LGR4, CNTNAP5, FOXO3, LAMB2, ADD3, BNIP3, MAPK4, TES, LRP4, PCDH15, PRKCG, TLR9, SGSM3, ITPKB, PHPT1, CHMP1A, CHTF18, KCTD13, LNX1, SMOC2, ZAP70, ERO1A, GMDS, PPP2R1A, SUSD2, NFAT5, MIB1, HGF, IRF1, GRIA1, FBXW5, RNF213, ZFPM2, NEDD4L, BTRC, HOXA7, GATA2, NID2, GALNT2, BID, RASA1, ANGPT1, COL26A1, TLN1, MAP2K7, USP19, ASTL, ASB18, EPHA7, TENM2, CD79B, NCAM1, TANK, FYN, WNT10A, TRAF2, PPP2R5C, FERMT3, SOCS5, MICALL2, AFDN, NECTIN3
